Gene lists read by software from the paper's tables and supplementary files (Rummagene). Names were converted to human gene symbols, whatever the organism studied; row order is not kept.

Genes (5): OR4M2, MAP3K1, TP53, MYCN, CSMD3
Column: acd-33-e738.nxml--Gene
Caption: A 65-year-old Caucasian male was diagnosed with metastatic NSCLC squamous type. PD-L**1**  Genomic alterations found in tumor sampleMYCNMAP3K1CSMD3OR4M2TP53

Paper: PMC8670350
